Paper: PMC5627054
Gene lists read by software from the paper's tables and supplementary files (Rummagene). Names were converted to human gene symbols, whatever the organism studied; row order is not kept.

Column: rsob170142supp2.xlsx-Related_proteins-Authors_Perland_E_Bagchi_S_Klaesson_A_and_Fredriksson_R; rsob-7-170142.nxml--Human_Genome_Nomenclature_Committee_HGNC_ID
Caption: Proteins related to the atypical SLCs
Genes (29): CLN3, MFSD1, MFSD11, MFSD12, MFSD2A, MFSD2B, MFSD6, MFSD6L, MFSD8, SLC33A2, SLC49A3, SLC60A1, SLC60A2, SLC61A1, SLC67A2, SLC68A1, SLC71A1, SLC71A2, SLC75A1, SPNS1, SPNS2, SPNS3, SV2A, SV2B, SV2C, SVOP, SVOPL, UNC93A, UNC93B1

Column: rsob170142supp1.xlsx-Atypical_MFS_matrix_1-Authors_Perland_E_Bagchi_S_Klaesson_A_and_Fredriksson_R
Caption: Sequences and their shared identities
Genes (27): CLN3, MFSD1, MFSD11, MFSD12, MFSD2A, MFSD2B, MFSD6, MFSD6L, MFSD8, SLC33A2, SLC49A3, SLC60A1, SLC60A2, SLC61A1, SLC67A2, SLC68A1, SLC71A1, SLC71A2, SLC75A1, SPNS1, SPNS2, SPNS3, SV2A, SV2B, SV2C, SVOP, SVOPL

Column: rsob170142supp1.xlsx-MFS_matrix_2-Authors_Perland_E_Bagchi_S_Klaesson_A_and_Fredriksson_R
Caption: Sequences and their shared identities
Genes (100): SLC15A1, SLC15A2, SLC15A3, SLC15A4, SLC15A5, SLC16A1, SLC16A10, SLC16A11, SLC16A12, SLC16A13, SLC16A14, SLC16A2, SLC16A3, SLC16A4, SLC16A5, SLC16A6, SLC16A7, SLC16A8, SLC16A9, SLC17A1, SLC17A2, SLC17A3, SLC17A4, SLC17A5, SLC17A6, SLC17A7, SLC17A8, SLC17A9, SLC18A1, SLC18A2, SLC18A3, SLC18B1, SLC19A1, SLC19A2, SLC19A3, SLC22A1, SLC22A10, SLC22A11, SLC22A12, SLC22A13, SLC22A14, SLC22A15, SLC22A16, SLC22A17, SLC22A2, SLC22A23, SLC22A24, SLC22A25, SLC22A3, SLC22A31, SLC22A4, SLC22A5, SLC22A6, SLC22A7, SLC22A8, SLC22A9, SLC29A1, SLC29A2, SLC29A3, SLC29A4, SLC2A1, SLC2A11, SLC2A12, SLC2A13, SLC2A2, SLC2A3, SLC2A4, SLC2A5, SLC2A6, SLC2A7, SLC2A8, SLC2A9, SLC33A1, SLC37A1, SLC37A2, SLC37A3, SLC37A4, SLC40A1, SLC43A1, SLC43A2, SLC43A3, SLC45A1, SLC45A2, SLC45A3, SLC45A4, SLC46A1, SLC46A2, SLC46A3, SLC49A3, SLC67A1, SLCO1A2, SLCO1B1, SLCO1C1, SLCO2A1, SLCO2B1, SLCO3A1, SLCO4A1, SLCO4C1, SLCO5A1, SLCO6A1

Column: rsob-7-170142.nxml--atypical_SLC
Caption: kit (orange detection reagents; Olink Biosciences), followed by primary antibody incubation at 4°C overnight (**table 3**)  Antibody combinations and concentrations used for the in situ proximity ligation assayMFSD3MFSD4AMFSD6MFSD7MFSD8MFSD9MFSD10MFSD11MFSD14AMFSD14B
Genes (28): CLN3, MFSD1, MFSD11, MFSD12, MFSD2A, MFSD2B, MFSD6, MFSD8, SLC33A2, SLC49A3, SLC60A1, SLC60A2, SLC61A1, SLC67A2, SLC68A1, SLC71A1, SLC71A2, SLC75A1, SPNS1, SPNS2, SPNS3, SV2A, SV2B, SV2C, SVOP, SVOPL, UNC93A, UNC93B1

Column: rsob-7-170142.nxml--protein
Genes (10): MFSD11, MFSD6, MFSD8, SLC33A2, SLC49A3, SLC60A1, SLC67A2, SLC71A1, SLC71A2, SLC75A1
